Paper: PMC12860190
Gene lists read by software from the paper's tables and supplementary files (Rummagene). Names were converted to human gene symbols, whatever the organism studied; row order is not kept.

Column: 40168_2025_2317_MOESM1_ESM.docx-2-Gene
Genes (36): SOD1, LIPE, GCLM, TPK1, UQCRB, TJP1, GPX1, PTEN, SLC27A1, SLC25A19, SLC38A2, LAT2, PYGM, SOD2, SLC19A3, SLC27A4, PCNA, SLC2A1, SLC19A2, NQO1, LIPG, HMOX1, LIPA, LPL, GCLC, VEGFA, CD36, NDUFV2, PGF, SDHA, FLT1, ATP5PD, KDR, NDUFS2, SLC19A1, SLC38A1
